Source: Rummagene, which extracts columns of genes from supplementary tables. Genes are given as human symbols even where the study used another organism, and not in the table's order.

Genes (5): ALB KRT2 KRT10 KRT1 KRT9
Column: spectrum.02437-25-s0002.xlsx-Table_S7-Unnamed_3

Paper: PMC12889130
